Source: Rummagene, which extracts columns of genes from supplementary tables. Genes are given as human symbols even where the study used another organism, and not in the table's order.

Genes (9): CXCL8, IL10, IL17A, IL2, IL4, IL5, IL6, NINL, TCEA1
Column: jir-18-8345.nxml-Table_2-Variables

Paper: PMC12206424
